Paper: PMC11061603
Gene lists read by software from the paper's tables and supplementary files (Rummagene). Names were converted to human gene symbols, whatever the organism studied; row order is not kept.

Column: ccr-23-2975_supplementary_figure_s4_suppfs4.pdf-0-CCND1
Genes (18): CCND2, CEBPA, CHEK2, E2F1, EIF1AX, ESR1, ETV6, FGF19, FGF3, FGF4, FGFR1, FGFR2, HOXB13, KDM5A, KRAS, MALT1, MAP2K4, MEN1

Column: ccr-23-2975_supplementary_figure_s4_suppfs4.pdf-1-MYC
Genes (16): NCOR1, NOTCH4, NUF2, PAX5, PDCD1, PIK3C2G, PIK3CD, PRKAR1A, PTEN, RAD21, RAD52, RRAS2, SOX2, SPOP, SRC, WHR1

Column: ccr-23-2975_supplementary_tables_s1-8_suppts1-8.xlsx-Table_S2_RPPA-Gene_ID
Genes (157): AKT1S1, ALDH1A1, ALDH2, ALK, ANXA1, AOX1, AR, ASH2L, ATG12, ATG3, ATG7, ATM, ATR, AURKA, AXL, BAD, BAK1, BAX, BCL2, BCL2L1, BECN1, BRAF, BRCA1, BRCA2, CASP3, CASP7, CAV1, CCNC, CD24, CDH1, CDH2, CDKN1A, CDKN1B, CHAF1A, CHEK1, CHEK2, CHUK, CLDN1, CREBBP, CTBP2, CTNNB1, DEPTOR, EGFR, EIF4EBP1, EP300, EPAS1, ERBB2, ERBB3, ESR1, EZH2, FAS, FBXO11, FGFR1, FOS, FOXK2, FOXO1, GATA3, GLDC, GLS, HDAC1, HDAC3, HDAC4, HDAC6, HIF1A, HK2, IDH1, IGF1R, IKBKB, ILK, ITGA4, ITGA5, ITGAV, ITGB1, ITGB3, ITGB4, JAK1, JUN, KAT2A, KDM1A, KDR, KIT, KLF4, LAMC2, LCN1, LDHA, LRP6, MAP1LC3A, MAP1LC3B, MAP2K1, MAP2K6, MAPK8, MED1, MED12, MED23, MET, MKI67, MLST8, MMP9, MTOR, MYC, NCOA2, NFKBIA, NOTCH1, PDGFRA, PDGFRB, PDK1, PGR, PHF8, PHGDH, PIAS1, PIK3CA, PKM, PPP1R10, PRKAA1, PRKAB1, PRKDC, PTEN, PTGS2, PTK2, RB1, RELA, RET, RPS6KB1, RPTOR, RRM2, S100A4, S100A7, SCD, SERPINA1, SHC1, SIN3B, SIRT6, SMAD2, SNAI2, SOCS1, SOCS3, SOX2, SOX9, SQSTM1, SRC, SRD5A1, STAT1, STAT2, STAT3, STAT4, STAT5A, STAT6, TJP1, TNFSF11, TP53, TSC2, TWIST1, ULK1, VIM, YAP1, YWHAZ, ZEB1

Column: ccr-23-2975_supplementary_tables_s1-8_suppts1-8.xlsx-Table_S5_WES-Gene_Name; ccr-23-2975_supplementary_tables_s1-8_suppts1-8.xlsx-Table_S5_WES-Gene_ID
Genes (37): ARID1A, ARID1B, BRCA2, BRD4, CBFB, CEBPA, DICER1, DROSHA, ERBB2, ESR1, FANCA, FAT1, HLA-A, IGF1R, INSR, IRS2, KDM5A, KDM6A, KRAS, MAP2K4, MDC1, MED12, NEGR1, NOTCH3, NTRK2, PIK3CA, PIK3CG, PIK3R2, PRKAR1A, PRKCI, PTEN, RAD54L, RASA1, SMAD4, SPEN, SRC, TP63
